Paper: PMC9287322 (part 3 of 5)
Source: Rummagene, which extracts columns of genes from supplementary tables. Genes are given as human symbols even where the study used another organism, and not in the table's order.

Column: 41467_2022_31810_MOESM14_ESM.xlsx-Fig_6B-C-Unnamed_3
Genes (1019): GYPC, TECR, TP53I11, ITGA8, ST3GAL1, TMEM87A, SLC25A15, EPHA2, CADM4, PLP2, FAM234A, CD48, SPTLC1, RFT1, CLN3, SLC46A1, NCAM2, KDELR1, CD53, TMIGD2, NDC1, LBR, SYPL1, PIGU, GNA13, LILRB4, ANKH, SLC33A1, ATP11C, SLC16A2, SLCO5A1, F2RL3, STT3B, PGRMC1, PI16, ABCB10, TMEM209, TOR1AIP1, TSPO, ITGB6, ADAM17, MYORG, EMC7, LAPTM5, TOMM70, BST1, NAE1, KCNA2, SYT1, CDC50A, RHEB, ACSL3, PPM1L, PTPRG, TMEM186, FADS2, LPCAT3, SLTM, ADCY9, PODXL, ERGIC3, SLC4A7, CYBC1, IGSF3, HYAL2, ITGA6, SV2A, TMEM97, APLP2, CD84, TENM3, CHST14, SLC29A1, CBARP, MIA3, TMEM33, LEMD2, PTTG1IP, SLC38A10, TNFRSF10D, CNNM2, RAB9A, RPN2, HGSNAT, ERLIN1, GPR108, MMP14, TMPO, PCDH18, MAGT1, FZD1, KCNN4, TSPAN14, ATP11B, TMEM51, YIPF3, FKBP8, HSD17B7, IFITM1, ERLIN2, CD151, CD74, MBOAT7, KRAS, SLC15A4, SEC63, IL17RA, AGPAT5, ANPEP, VDAC1, SLC20A2, ATP7A, STOM, SLC30A1, GRM1, PTPRD, ADAM15, RHOA, IRAG2, TMEM11, CD99, LETM1, CDH2, SLC52A2, C1orf159, SLC44A3, BLK, SLC2A3, RRAS2, RRBP1, CLIC4, ADGRG1, DSC1, EMC3, HLA-DRA, AP2B1, VKORC1, FGFR1, NLGN2, LRRC8B, IL7R, ALG1, REEP5, PTPRS, SMPD4, SLC25A32, VAMP3, MSMO1, TIMM50, BTN3A1, IL3RA, SLC44A1, STT3A, NOB1, TMEM9, MT-ND6, MGAT2, TMED2, ABCC5, HLA-A, TMEM126B, SLC4A2, SACM1L, TMEM214, HLA-DRB4, CHST6, GGH, SFXN3, TSPAN15, LDLR, CD79A, PTDSS2, PIGT, CYC1, TOMM22, CD320, ULBP3, TMEM167A, SRPRB, MCAM, AMFR, GPAA1, TIMM21, FOXRED1, P2RY1, ADCY5, EFTUD2, LRFN1, IFNAR1, CD93, MPZL1, LDLRAD4, PIGK, EMILIN1, COLEC12, SLC22A16, SLC2A5, NEGR1, GPR180, SMO, TMEM63C, VANGL1, SERINC3, CLEC2D, ATP6AP1, RHOT2, CD96, TMEFF1, XKR4, TNFRSF10B, TNFRSF10A, EVI2B, ATP5MK, SLC9A6, ST3GAL4, MPDU1, CD34, GAS1, TMEM245, TSPAN2, SELL, PLCB3, CNNM3, NAPA, CELSR1, ATP1A1, GPAT4, GPR107, DNAJA1, ECM1, IL27RA, ASPH, APMAP, CDKAL1, LRIG1, MYCBP2, JAM2, IL1RAP, CMTM7, ADGRL1, NDUFA1, ITGA2, DCBLD2, CISD1, MTDH, RNF149, CD81, MAN1B1, ERAP2, PRRT3, ABCA1, ARL6IP1, M6PR, CLASP1, SCAMP1, CRTAP, ABCD3, CD70, MERTK, UXS1, ITM2B, SLC45A4, HIGD1A, UGT3A2, FAM20B, CD79B, SLC25A11, SLC2A4, CERS6, PTPRF, ADAM22, ZDHHC18, SLC16A1, PIP4K2A, RER1, NCLN, SLC25A5, LRRC8A, RHOT1, SUSD3, MT-CO2, NDUFB1, NDUFB11, MT-ATP8, RDH11, ALG3, SLC3A2, GNG2, MGAT1, NECTIN1, F11R, EFR3A, LRBA, GALNT2, SLC43A3, MT-ND2, MT-ND3, NOMO1, TMC6, RELT, FAM171B, SLC66A2, YME1L1, TGFBR2, STEAP3, TMED10, FAM171A2, S1PR4, CLPTM1L, SEL1L, CLN6, SLC39A10, ALG6, KIRREL1, CD99L2, UBAC2, JAM3, SCD, LNPEP, FLOT1, STX4, NDUFB6, HVCN1, SYK, ST6GAL1, COMT, PIGS, MTCH1, SLAMF1, SDK2, CPT1A, SSR1, PLXDC2, ABCG1, RAB5B, SLC12A7, SLC1A4, MOGS, ADAM9, LMAN1, ITM2C, B3GALT6, TRPM4, CD63, SLC19A1, APCDD1, SLC35F6, SCAMP3, ICAM1, SCARB1, TMEM126A, THY1, GPM6A, PREB, LRP5, TGM1, FCMR, NCSTN, MELTF, MILR1, SERINC5, SPN, LEMD3, SFXN4, P2RY11, HACD3, MSN, FADS1, MGST3, WNT16, SLC12A2, BMPR2, CD248, MPP1, MCOLN1, SFXN2, ATP2B4, SSR4, LRRC8C, DAD1, LGALS1, ATP1A3, TMEM201, TGFBR1, VKORC1L1, LRTM2, SLC22A5, GOLM1, SLC9A7, ATP8A1, IL2RG, PRKD2, PLXNB1, HMGCR, PTPRJ, SLC1A5, MAST1, RGMB, PXDN, HLA-DPA1, LYN, PRNP, EMP3, ADGRE2, SLC38A9, RTN4, TFRC, CPD, SLC12A6, SYNGR2, HLA-B, SLC5A6, TMED7, ABCD1, NDUFB4, NDUFB8, SELENOI, CEMIP2, RAB1B, P2RX7, TRPM2, B4GAT1, BCS1L, SCARF1, GPC1, TNFRSF14, TGOLN2, PLSCR1, SLC7A2, FZD2, ATP1B1, SLC19A2, EPHB3, SFXN1, MFSD2A, ICOSLG, COL6A1, PECAM1, LILRB1, PLXNA3, GOLPH3, BTN2A1, IGF2R, SLC12A9, SMAGP, SLC7A5, HEG1, ITGB7, MEGF9, CPNE1, RPSA, CNP, MYO1G, SEC22B, ANTXR2, MFAP3, DDR1, SORT1, IL6ST, SLC25A22, LEPROTL1, SLC25A6, DOLPP1, HM13, IFNGR1, CHST12, TMEM179B, DSC3, GOLIM4, PLD4, VAMP8, COX6C, FAM234B, PTDSS1, TNFRSF13C, CD59, VAPB, SYNE2, KCNQ5, TMED3, DSG1, KRT1, TM7SF3, MDGA2, LRRC8D, SRGAP2, AGRN, SLC39A8, EFNA1, EFNB1, CCDC51, SDC2, NOMO2, IGSF8, AP2M1, CLCN7, SLC35B2, SLC2A1, NPDC1, PRAF2, SPG7, EFNB3, NECTIN3, ELFN1, KCNJ2, RAB11B, HLA-DPB1, PGAM5, PTGER2, OPN3, NPC1, YIF1B, MME, RMP64, INTS1, GPC2, SURF4, PTGER4, QSOX1, ABCB4, MAVS, INTS5, CD72, LAMP2, ALG10B, HLA-C, CELSR2, HMCN1, CLCN3, CD47, LRFN2, PDCD6, APH1B, NOTCH3, CAMK2D, TMX2, ACSL4, ERGIC2, ATP2B1, PLPP6, ITFG1, PLXNB2, NGFR, NOTCH2, WFS1, FIS1, BPNT2, SLC25A3, FKRP, DERL2, PLXNA1, TMEM131L, LPAR2, NDFIP1, RELL1, LPCAT1, NCAM1, COL7A1, TSPAN13, SLC38A5, SARAF, SLC25A13, SLC8A1, FASN, NRG3, NECTIN2, GNG7, ATP11A, ERGIC1, SPPL2B, MT-CO3, SLC26A2, FAS, ORAI3, GOLM2, CXCR4, QSOX2, FGFRL1, STIM2, LMBRD2, TMED9, ICAM2, VTI1B, ZMPSTE24, TMEM165, RGMA, LY75, MTCH2, SLC26A6, SLC5A3, ADCY7, L1CAM, LMAN2, SHISA2, PLXNC1, PCDHGC3, LY9, VLDLR, TAP1, MARK2, DHCR7, ENPP1, ACE, BTN3A3, TSPAN9, FDFT1, SLC25A4, SIT1, MANEAL, POMK, UNC45A, LRRC15, NCKAP1L, MYADM, CEPT1, PTPRK, SPCS2, UBR4, CLDND1, OPA1, DLG1, KCNA3, TENM4, SRC, SNAP23, SLC6A9, ITGAV, TMEM94, FLVCR1, CNTNAP2, FAT1, MPC2, PTGFRN, MT-ATP6, GALNT7, SLC39A14, ITGAL, DCHS1, ITGB1, TM9SF1, NPTN, SEC61G, WDFY4, SLC25A24, AP2A2, PLXND1, IL10RB, SIGIRR, RAB35, CD276, TMCO1, ATP13A3, TMEM123, LCLAT1, TNFRSF8, LMF2, NEMP1, MFSD6, CACHD1, ROR1, LMBRD1, SCRIB, SLC29A2, ORAI1, SLC30A7, SLCO4A1, CDH4, RAP1B, TMEM237, DNAJA2, TMEM132A, SLC12A4, ABCC4, BCAM, FAM162A, RRP12, CD83, GLG1, GLT8D1, ADCY6, GPRIN1, RHOG, RNF5, LRP8, ABCB7, ABCC1, CANX, CLPTM1, SNTB1, SUN1, TTYH2, TMEM41B, PCDH9, MFGE8, GNG5, ITGA5, ITGA9, TMEM59, FARP1, LPAR5, ANTXR1, VAPA, DERL1, MAN2A1, LRRC4, TAP2, SLC4A11, PCDHGA12, SLC31A1, NT5E, TMX4, DSG2, SLC43A1, CUX1, GALNT14, LSAMP, HLA-DQB1, TMX3, SLC25A12, PVR, ICAM3, NRP1, SLCO3A1, POM121, LILRB2, TOMM20, BST2, INTS2, YTHDF3, TRPM7, SUN2, SEMA4A, ATRN, ESAM, SLC6A6, MRC2, TMEM161A, SLC25A19, ATL3, ABCB6, LAIR1, NFXL1, TSPAN4, KIAA0319L, ALDH3A2, DPM3, IGF1R, PIEZO1, FOCAD, ACP2, CPM, ELAPOR2, IMMT, MT-ND1, SEC61B, SMAP1, HLA-G, LRRC59, NRP2, GPM6B, PLPP3, RAB18, RNF130, B3GAT3, PHIP, FAR1, BCAP31, MAN1A2, CLIC1, PIP4P1, SLC23A2, STK10, CALHM2, DNAJA4, ATP6V0A2, EFNB2, IFNAR2, BLTP1, SCD5, EPHA3, FN1, RAB5C, PGRMC2, SLC35E1, CD55, RPN1, SEC61A1, APP, ANO6, SEMA4D, TMED4, SLC44A2, LAT2, NEO1, BSG, ENG, ELFN2, MT-ND5, SLC38A2, SLC7A11, TXNDC15, MFN2, RAB8B, ITCH, TRAM1, RAB5A, PLIN2, KIAA2013, SLC25A36, CDC42, LIN7C, SPCS3, CLEC14A, CD9, ADCY3, MT-ND4, RFTN1, SIGLEC9, DVL2, HLA-E, VDAC3, LRP6, OSTC, VDAC2, SEMA4B, TTYH3, CDIPT, ESYT1, IQGAP1, CD44, ITGB2, ACVR2A, AGPAT3, SLC20A1, PTPRA, P2RY8, ATXN2L, ZDHHC13, LLGL1, SPNS1, TMEM43, KCNMA1, COX7C, ELOVL5, SLC11A2, ANXA2, XYLT1, ADGRA3, FKBP11, DAGLB, MCU, SLC37A4, CTDNEP1, PDGFRB, MICB, SERINC1, ATP6V0D1, SCARB2, TMEM263, SEMA4C, TMEM106B, LRP1, INSR, JAG2, DAG1, HBEGF, SPINT2, MGAT5, CERS2, LAMP1, SLC39A9, TIMM23, BCL11B, CNIH4, LAPTM4B, ITPR3, SLC25A10, STX7, FLT3, PANX1, FAM171A1, SCAMP2, XXYLT1, CD22, HSD17B12, HCLS1, NRAS, MT-CO1, RTN4RL2, SLC6A8, IKBIP, CD46, TM9SF2, ALG8, ERAP1, HS2ST1, SYNE3, ADAM10, ITGA4, FLOT2, TMEM63B, SLC1A3, ALCAM, TMED1, CD19, SLC25A20, CNNM4, ITPRIP, TAPBP, SLC25A40, SGPL1, MPP7, TSPAN31, SIRPA, GALNT1, SEC11A, SLC7A1, CD82, NDUFB5, PON2, APBB1IP, ESYT2, NUP210, NTRK1, PLPP1, TM2D2, ITGB3, CKAP4, NNT, FLRT1, TSPAN3, UNC93B1, TMX1, ATP5MF, CRIM1, CAP1, EHD4, DDOST, SLC38A1, JTB, EPHB4, RTN4R, ATP1B3, PTK7, ATAD3A, DCXR, PROCR, PTPRO, TM9SF3, ELOVL1, PLAUR, SNTB2, OXA1L, AFG3L2, ATP2A2, TMEM117, SLC7A3, RECK, ACVR1, GAPVD1, ATP13A1, SDC1, CISD2, ATL2, MLEC, RAC1, EFHD2, PACC1, CCDC47, TRPV2, CD58, TMEM39B, EHD1, SPTLC2, ST6GALNAC4, NOTCH1, STX17, AP2A1, TENM2, CADM2, EMB, SLC7A6, ATP2A3, NDUFB3, DIAPH1, ROBO1, TEX10, SLC39A6, COX8A, KTN1, NDUFA13, ACVR1B, HLA-DRB1, SLC43A2, ABCG2, GRK6, PLD3, EMD, RACK1, RAB8A, UQCRFS1, SLC9A1, CD38, ATP2C1, ECE1, SPPL2A, ATP1A4, EMC1, ABHD16A, ABHD12, SLC25A1, RHBDF2, DPY19L1, CD40, SLC39A7, DMD, ZDHHC5, TMC8, TMEM138

Column: 41467_2022_31810_MOESM14_ESM.xlsx-Supp_Fig_10B-Supp_Fig_10B
Genes (1422): CLCC1, RAB3D, ADGRG1, CHRM3, ADORA2A, TMCC3, CDH17, SIGLEC7, PTPRM, ALG11, PTPRS, P2RX4, CYB5B, RAB39B, EMC10, FAM20B, TMEM147, SNTB2, PLXNA2, F2RL3, LBR, TIMM21, PLD3, SLC19A1, SELL, SLC4A11, TNFRSF10B, STX4, ACKR3, SYNE2, SELENOT, TMEM51, RHOA, PIGB, SLC7A6, SLC1A5, HSD17B12, LSR, IER3IP1, PIP5K1A, IL2RB, ABCD1, CLN6, PHIP, CADM4, SLC12A9, CACNA2D1, GPR55, SEC11C, SLC25A16, IFNAR1, EPHA3, TEX10, IL12RB1, EBP, EPHA2, CHAF1B, TSPAN33, ITGAV, ATG9A, EMD, CD22, RELT, SLC16A7, SEMA4A, DSC2, CAMK2D, SSR1, ADAM10, FFAR2, RRAS, STBD1, TNFRSF8, STEAP3, STT3B, TMEM63A, CD276, TNFRSF10D, ALOX5AP, ICMT, ITGA8, HVCN1, CD79A, CDC42, MRC2, IL27RA, GOLIM4, ATP13A1, GDAP1, IRAG2, TANGO6, SSR4, NSDHL, SIGLEC14, ACVR1B, SLC26A2, TRPM2, LRRC26, TMEM132A, ATP2A2, TMEM87B, USE1, ASPH, SLC27A4, EFHD2, MFSD6, NRCAM, VLDLR, MAN1A2, LRFN1, CYBC1, ICAM1, SLC38A10, CD40, VAMP7, SLC7A1, SEC61A1, TMEM214, HLA-DQA1, VSTM4, B4GALNT1, SCARB2, CD93, SLC16A1, IFNLR1, ANO9, SLC20A1, TM7SF2, CIB1, EMP3, TCIRG1, DLG1, CDC50A, MYADM, SDHC, ENPP4, PTPRCAP, APP, FAM8A1, CLGN, SLC30A6, TNK2, P2RX7, CLEC7A, LAMB3, SLC6A6, SLC4A4, CLASP1, CNR2, SEMA4B, TMEM245, GOLGB1, SGPL1, ATP6V0D1, LEMD3, HLA-A, KIRREL2, FAM162A, CSPG4, EDEM1, THY1, SLC25A12, KIRREL1, SLC4A2, ACSL1, CNTN1, TMEM167A, PGRMC1, PIGO, PANX1, FGFR1, WDFY4, EVI2B, SOAT1, JAM3, CLEC2B, SPTLC2, DAG1, SLC38A9, MTCH1, PTPRK, HRAS, LRP8, PON2, LMBRD2, SCAMP3, ATP8B2, TMED4, CD109, CCR7, PACC1, CYC1, ADGRL1, ITGAM, NEGR1, ANTXR2, SLC25A11, GOLM1, GNG7, SLCO5A1, CXCR3, ITGA3, MFF, PTPRD, ST3GAL6, SIGLEC9, TSPAN3, HIGD1A, CLDND1, MFN2, HLA-DMB, FCMR, COMT, AGPAT3, SLTM, STOM, B4GALT1, FLT3, TYRO3, BRI3BP, DSG1, TIMM17B, DDR1, PTPRE, BCS1L, PXDN, SLC9A7, TMEM70, SLC25A10, GPC1, FAM234A, GALNT2, DOLPP1, GALNT1, ATXN2L, SLC75A1, PIGG, ADCY9, ANO5, AGPAT2, EFNA1, TOR1AIP1, EFNB2, YPEL5, SLC38A2, F11R, ITGB3, LAMP2, SUN2, PRKAR1A, LRBA, ATP6AP2, SLC37A4, APLP2, C5orf15, HLA-DOB, TNFRSF4, CD151, TMED9, DDX11, DSC1, OSBPL8, SLC19A2, RER1, SLC16A10, RHBDD2, ABCB11, GPR107, STIM1, GPM6A, STS, TMEM200A, PPM1L, ICAM3, APBB1IP, BCL2, SLC5A6, BCAM, VKORC1, ITM2A, SLC12A7, EVI2A, SLC20A2, BAX, KCNMA1, NECTIN1, YIF1A, SLC25A3, PGRMC2, TXNDC15, GNG5, RAB18, ATL3, IFNGR1, PDCD1, TLR7, SLC43A1, ST14, HGSNAT, SRGAP2, LLGL1, ALG8, STRA6, NDUFB5, DERL3, HLA-C, ANTXR1, ADCY7, PCDHGC3, IL18R1, CEMIP2, ATP1A3, MERTK, RHBDD3, SLC67A2, TMED5, CLPTM1, ABCA1, SCD, CD58, CD84, NOMO3, PDCD6, PLXNC1, KIDINS220, CD59, ITFG1, ERG28, FADS3, SPCS2, RPN2, TSPAN15, TGFBR1, TLR9, CD19, SLC22A23, TIMMDC1, CD48, TMEM209, PIGN, STX11, SRPRB, LRRC8D, TRAM1, CACHD1, MFSD8, LMAN2, NDUFB3, EMB, RTN4RL2, ST6GAL1, MCL1, STX7, LRIG1, CHPF2, LPL, PICALM, SLC35C1, ABCB1, CMKLR1, SLC25A17, SLC7A5, LPAR5, NRP2, CCR6, MMP14, KCNN4, TMX2, BMPR2, DPM3, SLC9A9, SLC43A2, DMD, STX5, ALDH3A2, NECTIN3, PTK7, SLC30A5, SLAMF7, HLA-F, RYK, RAB38, RTN4R, SLC25A25, PTGFRN, FADS2, SYK, PLPP3, FKBP8, YME1L1, LDLR, EFR3A, CD226, ATP8A1, DNAJA2, LPCAT2, ELFN1, SLC35E1, SEMA7A, WNT5A, ACSL5, FIS1, PLXNB1, SMOC1, TMEM43, ABCC1, KIAA2013, EFTUD2, SCAMP2, SLC25A15, PTPRC, PCDH12, LY9, ITGA2, RELL1, NPTN, SLC22A16, ITGA9, ADAM28, SLC25A23, SLC25A20, CYP51A1, CD80, SLC12A2, PEX11B, SLC25A24, JKAMP, ICOSLG, IGF2R, CD36, TM9SF3, GLCE, SUSD3, RAB29, ALG5, MGAT5, VAPB, SLITRK1, BASP1, C1orf159, LYSMD3, MMP15, RAC1, SPCS3, CLN3, MCAM, HACD3, B3GAT3, BPNT2, COQ8B, CNP, MAN1B1, GRK6, PEX16, ORAI3, CD320, MGST3, NCLN, LRFN4, TMEM9, FAS, TXNDC11, PVR, SLC2A1, SLC7A2, PTAFR, SLC1A3, MEST, NNT, INTS1, CDH1, SIGLEC10, NOTCH2, ABCB7, QSOX2, TENM4, GOLM2, SORT1, NLGN2, SLC1A4, DDOST, ADGRE2, MFSD1, VKORC1L1, LRRC59, COX7C, CYSLTR1, MBOAT7, SLC25A33, CLPTM1L, SFXN3, OGFOD3, CNNM2, NUP210, ALG10B, ANKH, YIF1B, TNFSF4, NCKAP1L, RPSA, CDH4, LRRC4B, TMEM186, UGT8, PCDH9, SLC39A6, TMEM106B, PIP4K2A, IMMT, SLC25A40, TPST2, MCU, ATP2A3, TOMM20, S1PR1, EFCAB14, FLOT1, TMEM205, RHOT2, TMEM117, ITPR1, HACD2, SLC25A13, CNNM3, CD4, IQGAP1, LPCAT4, ITGAL, VCAM1, HLA-DPA1, MARK2, VPS35L, CKAP4, UNC93B1, MFN1, NOB1, EPHB2, HACL2, LSAMP, CISD1, FKBP11, SGPP1, TRPV2, RECK, HYAL2, HLA-DOA, CNTNAP1, SIRPB1, ARMCX3, IGSF3, TMEM154, NDUFA13, VAPA, DERL2, MFAP1, ACSL4, LAT2, ADAM22, CD96, PTGER4, FADS1, PSD4, TM7SF3, KDELR2, ACVR2A, SLC25A46, MAPKAP1, ATP1B1, RAB39A, SYPL1, APOOL, TM2D2, CR1, ITGA4, LMBRD1, ATP6AP1, SEC63, NT5E, PCNX3, CD200, PTPRG, EHD1, SLC2A9, PLXNA3, MACO1, DDR2, SEC61G, DHCR7, CANX, CD9, SLC52A2, ALG9, PDGFRB, CADM1, ULBP3, C3AR1, YES1, GLMP, GXYLT1, SLC23A2, LGALS1, LRRC8A, NEU3, NPC1, PPP1R16B, APH1A, RHOT1, ICAM5, POM121, RNF149, LAMP1, TBC1D9B, CD1C, TRPM7, MRC1, ATF6B, ATL2, MPV17, PRKD2, RTN4, MPC2, CDON, LAMP5, TMEM68, BSG, IL7R, KCNA2, COX6C, SIRPA, SLCO3A1, BLK, WNT5B, ABCC5, SLITRK5, PTDSS2, IL1RAP, CD2, ATP2B1, SELENOK, CELSR2, ANO6, HLA-DRB4, KCNAB2, NDC1, FCGR2B, SLC31A1, ELFN2, ACSL3, NOC4L, GLG1, TMEM161A, MGAT1, NCAM2, GIMAP5, DPEP1, SLC35A4, BTN3A1, INTS5, ADCY6, TNFSF14, GPR183, PLXND1, YTHDF3, TSPO, CERS6, STING1, ATP2C1, EHD4, TMED10, TNFRSF18, MICOS13, NFXL1, PISD, GLIPR1, VDAC3, OSBP2, RRBP1, HLA-DRA, MYORG, LMF2, EMC7, ITPR2, LRP6, LYN, AUP1, SLC3A2, JAG2, ERAP1, GPAT3, ELOVL1, TMEM67, TENM3, HLA-DRB3, NCAM1, CLIC1, CD38, DNAJA1, MFNG, ERGIC1, ADRB2, UXS1, DNAJC1, PLPP1, CCR10, CXADR, TAPBP, GOLT1B, HSD17B7, SDK1, RAB8A, FOXRED1, ITGB5, SYT1, RFTN1, FUT8, TRAM2, PODXL, SPARC, ADAM8, MLEC, ENSA, JAG1, TMEM201, NTSR1, MAVS, TNFRSF10A, NCSTN, CDS2, TLR1, KTN1, SLC2A14, MT-ATP8, ST6GALNAC4, FZD1, TMPO, RACK1, NEO1, PTPRA, SEC62, HLA-E, HM13, TRAF3IP3, CD74, GGT1, MT-ND5, RRAS2, GPRC5D, SURF4, CD79B, EPCAM, ARL6IP5, ATP5MF, ROBO2, NTRK2, NOTCH1, RAB35, MGST1, CD300A, EMC4, CD44, ABCG2, PRMT8, ERGIC3, ERN1, F2R, MIA3, ADAM19, NDUFB8, HIGD2A, SLC25A42, ADGRL2, MICA, SACM1L, SSTR3, LPGAT1, GET1, PLPP6, CD72, ITM2C, B4GALT3, IL10RB, RUSF1, SLC16A3, TNFRSF1B, SEMA4C, CD81, P2RY8, SLC9B2, FCGR2A, ABCB6, INSR, DHRS7B, TMEM120A, ABCB10, RHOG, TSPAN14, TOR1AIP2, SLC43A3, ITPR3, RASA3, PLP2, ITGA1, TAOK2, LMTK2, CLIC4, DAGLB, MUC1, ATRN, SLC25A26, FAM171A1, MMGT1, LSP1, VPS28, DERL1, DHCR24, TMX3, C16orf54, PROM1, ABCA7, ADGRA3, TMX4, MYO1G, SLC39A7, SLC15A4, IL6ST, CD27, EFNB1, JAM2, UBR4, SLC6A8, AAK1, SLCO4A1, MILR1, CHL1, AP2A2, KLRG2, TMEM97, NAE1, TOMM22, RAB27A, SLC29A1, PGAM5, RAB5C, SLC45A4, RAET1G, TLR10, SLC8A1, SLC39A8, SLC7A7, FLOT2, COQ8A, SLC38A5, APMAP, IL21R, CD63, ERGIC2, MAN2A2, CHSY1, PIGT, DPY19L1, PIGU, IL2RG, ACVR1, EMC1, RAB5A, NDFIP1, SLC11A2, KCNQ5, ROBO1, EMC3, TRPM4, PCDH1, ALG6, RALB, GALNT7, CPD, NKTR, TMEM38B, ADAM15, LIN7C, SCARB1, CD83, IL3RA, TSPAN4, SV2A, TNFSF9, ZDHHC5, ABHD16A, CNNM4, PRRT3, XPR1, PARL, TMEM59, TMEM131, SLC30A7, ATP6V0A2, S1PR2, SYNE3, CD86, COX20, ENG, TAP1, YIPF5, RPN1, MPZL1, ATP11A, CALCRL, TGOLN2, LAIR1, RDH11, CPM, ABHD12, TIMM50, CIP2A, FLRT3, TTYH3, AFG3L2, DAD1, FAR1, TSPAN9, ZFPL1, ITGB7, GAGE7, SLC5A3, FCRLA, SLC2A6, TMED7, RAB30, RHEB, JAGN1, PILRA, ITGB2, SLC30A9, LPAR2, SLC25A22, P2RX1, XK, GYPC, BROX, CHST12, CD82, TAP2, AP2M1, ARFGEF3, DGAT1, GPC6, SRC, SLC6A9, DISP1, SLC46A1, IL6R, TMED1, SLC25A5, TRAF3, POR, MSN, MIA2, STX17, ADGRG5, SDC1, SPPL2A, HCLS1, MTX1, GOLPH3, PLXNA1, CD55, ERLIN2, LTAP1, SLC44A1, CD47, ANO1, ZMPSTE24, SFXN1, BTN3A2, VDAC2, ADAM17, BTLA, MCUR1, FLVCR1, SLAMF1, HLA-DRB1, TMEM123, S1PR4, TAPT1, YBX3, CLCN3, CYBA, BTN3A3, PREB, HHLA2, IFNAR2, GPAT4, MIPEP, HAVCR2, SIDT2, OPA1, UBAC2, CDKAL1, UBIAD1, COX15, KCNA3, CD274, ITGA5, SELENOI, ALCAM, CYP20A1, MRS2, MOGS, SCARF1, RMDN3, MCOLN2, HS2ST1, SLC33A1, ATP13A3, SLC17A5, PTTG1IP, HERPUD1, DSC3, VDAC1, ESAM, TM9SF4, ATAD3A, FAM171B, PRNP, BST2, GPC2, PIEZO1, ARHGAP17, UGCG, MAN2A1, HLA-DQA2, SFXN4, LRFN2, PODXL2, GPC4, ERAP2, GPHRA, B4GALT7, BTN2A1, SYVN1, CERS2, PEX12, ATP2B4, PIGS, TMX1, FZD6, SMAGP, SLC35A2, MME, AP2B1, SLC67A1, TLR6, SUN1, FOCAD, LNPEP, VSIR, CLEC2D, BCAP31, SLC26A6, BLTP1, ATP11B, P2RY10, HLA-B, UBE2J1, SURF1, ENTPD8, B4GAT1, SLC25A19, MS4A1, TMEM259, CXCR4, SLC44A2, SLC39A14, DSG2, SLC39A10, NOMO1, ELOVL5, SCO1, IGF1R, M6PR, LRP10, CDIPT, IKBIP, RAB5B, CRTAP, TIMM23B, SMPD4, AMFR, ERMP1, SLC12A6, ITGAX, TMEM248, CD53, SERINC1, CCDC47, SLC22A5, SERPINE2, TMEM33, HLA-DQB1, SIRPG, ESYT1, TMEM138, SLC25A4, SPINT2, ABCC4, CISD2, CELSR1, LILRB3, RP2, RAB2B, PTPRF, CD1D, MET, SLC29A2, NDUFB1, CYBB, GPR132, NEMP1, DCXR, ST8SIA4, B3GNT2, CPNE1, FDFT1, PNPLA6, HLA-DRB5, FAM234B, CXCL16, NCR2, MFGE8, PLXNB2, LAX1, SFXN2, CR2, TMED2, TECR, DCBLD2, SLC25A51, TOMM70, GIMAP1, TMEM126A, SYNGR2, MANEA, SLC2A5, ORAI1, ALG2, OXA1L, ICAM2, CCR1, PDCD1LG2, AGPAT5, MT-CO2, ACP2, NDUFB4, ERBB3, CD69, MAST1, CSF2RB, LMAN2L, CD7, TNFRSF17, ECE1, LMAN1, SPNS1, SLC25A30, MCOLN1, CD33, SPN, SPPL2B, TPBG, TMEM11, SSR3, WFS1, LRRC8B, ADA, SCO2, RAB33A, FCHO1, TOR4A, GRM4, COMTD1, RNF5, KRAS, SORL1, KDELR1, NDUFB11, SLC38A1, SLC25A1, FNDC3A, EIF2AK3, MAN1A1, SLC25A44, TAPBPL, HLA-DPB1, TMEM87A, GPR15, NAALAD2, MOXD1, CLIC2, UQCRFS1, SEMA6D, TM9SF2, PHKB, ATP1B3, CD37, YIPF2, NECTIN2, SERINC3, SIT1, PECAM1, IGSF8, SLC12A4, YIPF1, TMC8, SPTLC1, STX18, CKLF, SLC7A11, TGFBR2, ADCY3, NDUFB6, LPCAT1, TIMM29, EPHX1, MTDH, TACSTD2, ITGB1, NCR3LG1, TMEM126B, NLGN4Y, MELTF, SLC9A1, NCEH1, SNTB1, SPCS1, SLCO2B1, CD99L2, CEPT1, FAM174A, PLD4, SPG7, XXYLT1, TM9SF1, PIGK, YIPF3, CD8B, CD70, PHKA2, FASN, MTCH2, SCAMP1, CPT1A, AGRN, GGCX, CA9, ROR1, RNF130, SEC11A, ERLIN1, SEMA4D, DCBLD1, MT-ND4, EPHB4, GPAA1, ESYT2, LRP1, LILRA2, TMEM63C, FCER2, DIAPH1, VAMP8, PLAUR, UNC45A, SGCE, LILRB4, SLC35B1, LILRB1, ABCD3, CLCN7, RAB8B, CUX1, FN1, MFAP3, TMEM192, CD28, STARD3, CHPF, POMK, TGFBR3, SLC38A7, ATP1A1, SLC25A32, GPR180, SMAP1, ATP8B1, CALHM6, SLC9A6, RAP1B, GALNT6, FZD2, TMEM94, SNAP23, SCD5, TENM2, GGH, TLR4, SEC61B, RAB11A, GNPTAB, GALNT10, NOTCH3, PTPRJ, MUC21, ATP6V0A1, FNDC3B, ALG1, VMP1, TNFRSF13C, CYB5R1, ITCH, ITGA6, CAP1, HERC1, GGT7, LIME1, ENPP1, ADAM23, LPCAT3, FOLH1, CD46, MT-ND1, MT-CO1, SEC22B, TMEM165, FAM171A2, SIGIRR, RAB9A, TMED3, DCC, TMEM263, PROCR, AP2S1, ATP7A, SLAMF6, L1CAM, CEACAM1, PTDSS1, MSMO1, GLT8D1, MPDU1, SEL1L, NAPA, OCLN, AP2A1, LRRC25, TMC6, STK10, SLC35B2, CNTNAP3B, RFT1, ATP11C, NRP1, MYCBP2, KIAA0319L, SLC30A1, RNF122, PEX3, TNFRSF13B, CD99, SDK2, ITPRIP, DNAJC16, TPCN1, MTFP1, LCLAT1, FAT1, GAPVD1, ADGRG6, GNA13, RHBDF2, SLC25A6, IL17RA, STT3A, SLC4A7, SLC35F2, LRRC8C, TMEM63B, ODR4, ST3GAL5, TMEM237, TMCO1, INTS2, UBR3, P2RX5, BMPR1A, ADAM9, MGAT2, EI24, GALNT3, CSF1, CCDC51, CD101, MGAT4B, SCRIB, ATF6, RMP64, ALG3, MPP1, LY75, GPR108, LETM1, PNPLA8, TMEM179B, GNG10, RRP12, ST3GAL1, ATP5MK, MAGT1, SELPLG, TFRC, CLEC17A, MBOAT1, ENTPD1

Column: 41467_2022_31810_MOESM7_ESM.xlsx-Myeloma_Small_Molecule-Protein
Caption: upregulation and ER stress response, may translate into mechanisms of long-term cellular adaptation and resistance**5**  Dataset 5
Genes (700): SPCS1, ACVR1, TAP1, INTS5, EMC1, ADCY7, ESAM, SURF1, DCC, CD320, ERN1, ADCY6, EMC7, CAP1, CCR1, EDEM1, PLPP3, GPR55, PEX16, PGAM5, SLC61A1, FUT8, LRP8, AOC1, BCAP31, ST7, HGSNAT, TMED1, LMF2, KTN1, PTPRK, ANXA2, SFXN3, MARK2, MCUR1, RFT1, GPAT3, FADS2, QSOX2, PTPRA, KCNA3, UBAC2, ITPR3, DVL2, PSD4, TOR4A, SYT1, FRMD3, MCAT, AAMP, SFXN4, RAB5A, ANO9, RELL1, RAB5C, LIFR, BST2, TRPM7, GRIK4, CERS2, ASPH, CLMN, UGT8, SYTL1, ALG2, TNK2, GPC6, TPCN1, TAP2, MRS2, MOGS, CNNM2, LRFN4, STT3B, IRAG2, OXA1L, TPST2, EFHD2, AP2M1, CPT1A, NRP2, GGT1, RAB9A, SLC30A7, YIPF1, CKAP4, AVL9, MPV17, OSTC, ABCC4, APH1A, VSIR, TFRC, TAPBP, S1PR2, HLA-DRB4, P2RX7, NCAM2, TOMM22, ADA, XPR1, MSMO1, SLC26A3, MAVS, LEMD2, SLC30A9, LRIG1, RHOT1, RHOA, DERL2, CYB5B, DERL3, JAG1, ZFPL1, SFXN2, EGR4, C3AR1, RRAS2, CNNM3, CXCR4, AQP3, FOCAD, AP2A2, SLC44A1, SCRIB, SGPP1, BSCL2, BAX, CD8B, MTX1, GOLM1, ATP6AP2, ABCD3, TIMM23, ST14, CD82, STX4, MLEC, EMC3, CISD2, CD58, LSP1, FLOT1, MFNG, ANO5, VPS28, PIGU, RPN2, DDOST, ENPP4, PLD3, TMEM63C, ICOSLG, CADM1, LY75, PTPRC, STX12, SURF4, SUN2, FCMR, SLC44A2, APMAP, LYN, TRPV2, BCL2, CMC1, NIPA1, TTYH2, POMT1, LRBA, REEP5, CD83, YIPF6, NOMO3, RMDN3, PIGT, SYPL1, COX15, TMUB1, LBR, TPST1, GPM6B, CANT1, MPZL1, ICAM1, YIPF2, MFSD1, NUMB, FAT3, LMTK2, SLC43A2, MFN1, CCR10, P2RY8, NEO1, ATF6B, SGCE, NRM, MTDH, TIMM50, CLIC2, CISD1, MT-CO2, LAMB3, SPCS2, MEST, CD37, ATP6V1D, MFSD6, EHD4, BPNT2, CIB1, STS, IL21R, SUN1, PEX12, RHOT2, APLP2, SLC25A26, PECAM1, ALCAM, HYAL2, TLR6, AP2A1, VAPA, CSF2RB, PRAF2, MFAP3, SIT1, ICAM5, UXS1, STOM, CD59, MCUB, LMAN2, S1PR4, SPCS3, RRAS, MGST1, CRTAP, CEPT1, TOMM20, THEM4, RTP4, TLR7, OCLN, PPM1L, DAG1, RNF5, TMED3, RER1, KCNA2, YIF1A, VDAC1, ATP5MK, FAS, LDLR, MICA, CD70, ATRN, DNAJC19, CBARP, ERAP1, AP2B1, EMC4, VAMP8, CKLF, PIGS, TMEM259, SLC31A1, NPTN, PTPRF, GGH, TMC6, STX7, ITPR1, TMCO1, SLC35C1, ATG9A, BLK, HLA-DPB1, ACSL1, LAX1, STK10, MMP15, ABCB6, MGAT3, YPEL5, ELFN1, MAGT1, HLA-DRB3, DOLK, PVR, GNA12, TMX4, CPNE1, ABCB7, ALG11, COX7C, ABCC5, ALG5, TMED7, PLPP1, JAGN1, ICAM2, GPAA1, HACL2, TMX1, MUC21, CHST7, DGAT1, ATF6, KCNN4, ODR4, ITCH, MFGE8, DERL1, CNNM4, SLC30A6, COX11, PIGB, PDE3B, SLC25A32, NENF, EMP3, TECR, P4HTM, CHAF1A, MERTK, XK, TMCC3, MFSD8, DPM3, SPG7, CD99, GDPD5, CEMIP2, LAIR1, MUC1, TMX3, MYO1G, ZMPSTE24, SLC30A5, ALG8, ICAM3, ATP9B, STING1, RASA3, TTYH3, CLIC4, HM13, TMED2, STIM1, CD44, ATP7A, TYRO3, CD63, CD28, ACSL4, COMT, SYNE3, RFTN1, CLDN1, GET1, TRAF3IP3, DDR2, BCAM, TIMM21, PTPRS, SCD5, ROR1, ABCB8, CIP2A, ICMT, YIPF5, MGST3, IGF1R, GNB1, MT-ATP8, EHD1, RAB5B, ADRB2, GPR15, TMEM9, CNTN1, ITPR2, SOAT1, NKTR, CMC2, NOC4L, NFXL1, NDC1, EPHB4, YIF1B, MARK3, NCLN, EVI2A, MCU, HSPA9, AP2S1, ALG9, ANO6, TMED9, S1PR1, EHD3, EVI2B, APOO, CERS6, ACSL5, GLCE, NCEH1, TEX10, FADS3, UCP2, HERC1, AGRN, LAMP1, RPN1, CADM4, INSR, NEMP1, BTAF1, SIDT2, HCLS1, EMC6, ROMO1, SLC30A1, ABCG2, CD151, SSR3, EBP, HACD3, TMED5, MYADM, SEC63, DCXR, MT-CO1, RDH11, MPC1, TLR9, CLCN7, PRRT3, EPHB2, ABCD2, FLOT2, LSR, SLC67A2, EPCAM, SORBS3, NRCAM, MILR1, ATP6V0A1, GPAT4, VAPB, GDAP1, YIPF3, ADCY9, MTCH2, SELENOI, LEMD3, P2RX1, LRP5, LETM1, TENM3, RAB18, RAB29, ALG3, FKBP8, PRSS2, FCHO1, HACD2, IGF2R, RACK1, WFS1, COQ8B, RRBP1, ALG6, SLC33A2, COX6C, MANEA, CHST4, TMED4, NCAM1, MTFP1, SMAGP, PIGG, ROBO1, TSPO, CD38, MIA3, RAB3D, FCRLA, ADAM9, LRFN1, CD47, SFXN1, AAK1, PANX1, RTN1, GGT7, SYVN1, SUSD3, SNTB1, AUP1, MT-CO3, GPT, MFN2, TOMM7, C6orf58, ERMP1, DLG1, MGAT2, TMPPE, IL3RA, IL2RG, SLC33A1, TMEM67, RAB1B, LAMP2, TMX2, TMCO4, GOLT1B, CLN3, SLTM, LY9, CCPG1, CD109, ITM2C, DSG2, SELL, GNPTAB, UBR4, SACM1L, WDR11, JAG2, TAPT1, PTPRJ, GOLM2, ERAP2, BAK1, RAP1B, CLCC1, SNTB2, KCNQ5, VDAC2, EI24, ECE1, ABCA5, ENPP1, F11R, CD33, CDIPT, LIN7C, RYK, MGAT1, ST6GAL1, ARL6IP5, EMB, CLIC1, BMPR2, CLN6, CLCN6, CD86, EFNB1, LRP1, PIGQ, MFAP1, PCDH1, CD53, RAB8A, TRAM2, ADCY3, OSTM1, PIGK, ERBB3, STX17, PLPP6, STX11, TAOK2, VMP1, FADS1, CD276, HLA-DPA1, HLA-F, NPC1, COX20, SLC46A1, PIGN, VTI1B, P2RX4, OPA1, P2RY10, ST3GAL5, MMGT1, MTCH1, SLC1A4, RCE1, RP2, MIPEP, PDCD1, ALG1, GNA13, SPNS1, QPCTL, SRPRB, PON2, ABCD1, ACSL3, FIS1, AMFR, ABCA7, DMD, PTTG1, FN1, VDAC3, FCRL4, NAGPA, PIGM, HEY2, RAB35, ANKH, CDS2, GOSR1, G6PC3, FCER2, STT3A, RAC1, MET, GDE1, PREB, RMP64, RRP12, GLMP, MADD, FGFR1, ERG28, STX5, SGPL1, PDCD6, SLC25A15, DHCR7, NOMO1, TLR4, SLC37A4, MCL1, STX18, SLC25A16, LMAN1, PODXL, RAB30, SEC62, SDC1, XYLT2, MBOAT7, SV2A, PEX3, SIRPA, PARL, P2RX5, CHPF2, MAPKAP1, PHIP, HVCN1, PROCR, CDC42, NOB1, EFR3A, RTN4, ESYT1, RHEB, RHOG, SLC25A10, B3GALT4, CD4, ABCA1, USE1, ENSA, SYNE2, PTPRM, MCAM, ESYT2, CDON, DAD1, CD36, MPC2, UBR3, CD48, EMD, BROX, IKBIP, NSDHL, SMAP1, TRAM1, YIPF4, TMC8, IGSF8, L1CAM, RAPH1, PIGO, EMC10
